Paper: PMC10696871
Source: Rummagene, which extracts columns of genes from supplementary tables. Genes are given as human symbols even where the study used another organism, and not in the table's order.

Column: 12916_2023_3201_MOESM2_ESM.xlsx-Table_S5-Unnamed_3
Caption: a list of dysregulated genes from six brain disorders according to Gandal et al. [3**2**]  Additional file 2: Table. S1-S10. Table S1. The GWAS summary datasets of six psychiatric disorders from FinnGen R9 database. Table. S2. Regions showing abnormal MSN strength in EOS1 and EOS2 subtype. Table. S3. Pearson’s correlation analysis between PANSS score and abnormal MSN strength in EOS1 and EOS2 subtype. Table. S4. Results of PLS1 scores and case-control t-values in EOS1 and EOS2 subtype. Table. S5. Gene list of PLS1+ and PLS- genes in EOS1 and EOS2 subtype. Table. S6. The expression levels and spatial correlation of 69 overlapped SCZ-related genes. Table. S7. The DGEs of six mental disorders from published study. Table. S8. Results of GO and KEGG enrichment for PLS1+ and PLS1- genes in different EOS subtypes. Table. S9. Results of ssGSEA scores for different cells. Table. S10. Results of cellular overlapped genes with PLS1+ and PLS1- genes in different EOS subtypes
Genes (370): RBM25, NLGN4X, DLG5, DPY19L2, GSDMB, ARIH1, GMFG, IGFALS, PAXBP1, ANKRD49, CEP162, RAB11FIP2, ITGB1BP1, RAC1, TMEM132E, CTNNAL1, THSD4, REXO4, RCHY1, RAB11A, DMKN, PDIA5, GIGYF1, RAPGEF6, TMEM126A, ZNF502, IFNLR1, MYH10, NFXL1, KDF1, RBM15, ZC3H8, SARM1, PEMT, DHX9, TENM2, ZNF292, MRPS18C, RGPD4, KMT2E, RSU1, ETFB, MTG1, PLK5, ACTG1, ZFYVE21, KAT6B, NIPSNAP1, GSAP, NPAT, BACH2, METTL15, BRINP2, CCDC181, EGR1, H2AC8, MRPL51, TNRC6C, CDK13, AKR7A2, CDC123, NIPSNAP3A, PPP4R3A, C16orf95, SPATA18, CREBRF, CCDC59, NDUFB3, ZNF34, ZNF740, PRDM11, MFN1, ZFAND4, ZNF219, SECISBP2, ZBED5, ZNF385B, EPHB1, PCDHGB4, ARGLU1, TMTC1, TAS2R10, RFX7, TUBE1, SDR16C5, DSCAM, FAM162A, INTS8, OPRK1, DRC2, ZNF782, CEP57, LUC7L, DNAAF2, ZNF615, ARID1B, OAZ2, HSF4, DNAJC5G, FAM13B, AGMAT, MOXD1, LRFN5, CFAP69, GGTA1, REV1, VCX2, SETDB1, RANBP17, RHOT1, FAM110A, ZNF566, SEMA5B, SYBU, CEP135, SP3, PTCHD4, FOXK2, LRRC34, AKAP1, RADIL, CLU, COL5A1, SCAF11, EMSY, CEP95, OSBP2, HECW1, PCDH11X, ATP4A, LONRF3, SLC12A8, PER3, MTERF2, RPRD2, LY6G5B, EWSR1, ACO2, FKTN, ZNF132, TRIO, RORB, P3H3, PTTG2, MKNK2, KCNMB2, DUSP7, PITPNB, RER1, ABCB7, ZNF586, AGL, FMN2, TCTN2, PBX2, PLAU, SLC44A5, STAG1, TIAM1, LNPEP, RBM14, ARMCX4, UTP23, TSHZ1, RSBN1L, CASP3, SNN, H1-3, SELENOT, ZNF268, CHRNA4, YPEL4, KHSRP, WDR75, UBE2L5, SUPT20H, HMGN1, ZNF718, SUZ12, GEMIN5, FOXP2, ZNF182, FKBP1B, PDE4D, LAMTOR2, TPRG1L, DYNC1I1, CACNA1C, ASB8, TNFRSF25, ZNF140, POLR1B, TSC22D1, LRRC55, EIF2S3, TUT4, TAS2R13, NOXO1, THOC2, PCDHB11, TSLIG2, UHMK1, ERP44, ODF2L, AMT, RSAD1, NDUFAF7, HAUS3, DPCD, ZMYM5, KPNA2, RCOR3, MEF2C, CIT, RGPD3, KIF15, OTUD6B, ZNF181, FANCG, N4BP2, SLC24A4, QTMAN, ZNF510, CCDC66, TAS2R43, ERCC6, C1orf162, GPHN, NOP58, KCMF1, H1-4, PATE2, FTH1, ARK2C, SAA2, PCDH11Y, UQCC1, ZBTB40, PDSS1, TPR, CPSF7, JAK2, ATRX, UBE2D2, CCDC136, IGDCC3, AMN1, ZCCHC8, MICOS10, PCDHB12, ZSCAN5A, OSBP, KRTCAP3, KMT2A, RASA3, ZNF772, TTLL5, SCRN1, TTC21B, RNPC3, PRORP, NR2F1, MYL6, ZC3H14, KBTBD2, ADAM9, XKR6, TRRAP, PTGR3, TOX4, TAS2R45, ZNF519, NFKBIA, KIF27, ZNF8, EML5, ZNF10, ZCCHC10, SPDL1, SKIL, RBM6, EMC4, ARK2N, C5orf24, UBR2, DAD1, SH3BGRL3, NRDC, SLC45A1, DDI2, PLA2G7, SRSF1, IGF2BP3, ST7L, PXDN, FEN1, LYPD6, NONO, GAP43, HS2ST1, PDE10A, COPS9, DNASE1L1, NEGR1, TIGD2, GTF3C6, KLK7, LYRM1, SLC25A36, NELFA, ZNF717, COBLL1, H4C1, PSMB5, PURB, ATXN7, MTBP, TTC14, MGA, ATAD1, CENPC, WNT3, EDEM3, OAZ1, ZIM2, KIAA0586, MED13, MBP, GALNT5, RNF144A, DLD, ZNF543, ZBTB21, LAT, KLHDC1, TBCEL, BRI3BP, NCOA3, ZNF224, TAC1, KANSL1, ZNF711, CHST15, TUBD1, IREB2, TDRD1, HINT1, CEP120, MEF2A, OR2AK2, LRRK2, PCDHGA3, NAT9, TAS2R31, OSBPL5, PSME3, AKR1C3, SETBP1, DDX6, ZNF175, TSHZ3, TRPM7, ZNF354B, COX11, CCDC177, MPHOSPH9, KCNH4, CYTH3, U2SURP, TRIM52

Column: 12916_2023_3201_MOESM2_ESM.xlsx-Table_S10-Table_S10_Results_of_cellular_overlapped_genes_with_PLS1_and_PLS1-_genes_in_different_EOS_subtypes
Genes (8): MKLN1, SLC38A1, NBPF11, TOB1, SORBS1, CEP350, PFKFB2, CAMK2G

Column: 12916_2023_3201_MOESM2_ESM.xlsx-Table_S10-Unnamed_1
Genes (25): TSC22D1, INSR, COBLL1, FOXP1, LAMA5, ACTN4, UTRN, SEC14L1, GPCPD1, HERPUD1, ADD1, SLC38A5, ITM2A, SLC5A6, TBC1D4, ITGB1, CCNL1, BHLHE40, ZBTB38, COX7A1, NFKBIA, GPR85, FLT1, PTH1R, SLCO4A1

Column: 12916_2023_3201_MOESM2_ESM.xlsx-Table_S10-Unnamed_2
Genes (18): AHI1, KCNB1, CELF2, SRSF11, SATB1, ATP2B2, CAMK1D, KALRN, SRRM3, NEGR1, STXBP5L, ROCK2, MEF2C, PRKCB, CABP1, GABRB2, CKMT1B, PTPRD

Column: 12916_2023_3201_MOESM2_ESM.xlsx-Table_S10-Unnamed_3
Genes (25): INPP5F, ARL4C, CCNI, PEG3, GNAS, CAMTA1, KIAA1217, GRIN2A, AAK1, ZNF292, TRANK1, ACSL6, KCNC1, ABTB3, THSD7A, KCNAB3, CACNA1A, CADPS2, SCN1A, VSTM2A, ANKRD26, REV3L, UPP1, ZMAT4, LPCAT4

Column: 12916_2023_3201_MOESM2_ESM.xlsx-Table_S10-Unnamed_4
Genes (8): MEF2A, CHD2, MIS18BP1, FRMD4A, CHD9, BHLHE41, SLC25A37, PPIG

Column: 12916_2023_3201_MOESM2_ESM.xlsx-Table_S10-Unnamed_7
Genes (28): CTNND2, RANBP3L, ETNPPL, MGST1, SLC25A18, FUT9, GABBR1, UBC, SPARC, RGS20, JUN, NKAIN3, PAMR1, GPM6A, MT2A, MT3, ZFP36L1, LGI4, FAM107A, TTYH1, KCNN3, SLCO1C1, ADGRV1, CPE, PON2, COL5A3, SCG3, AQP4

Column: 12916_2023_3201_MOESM2_ESM.xlsx-Table_S10-Unnamed_8
Genes (30): KCTD12, FKBP1A, CAP1, S100A10, KLF6, DSTN, CD63, EIF1, RPL41, HMGB1, POLR2L, SLC39A10, TPI1, MT1X, S100A6, RAC1, CRIM1, MYL12B, MT1M, POMP, OAZ1, CRIP2, RPL27A, HSP90B1, STOM, MT1E, DOCK9, CAPNS1, ADIRF, HES4

Column: 12916_2023_3201_MOESM2_ESM.xlsx-Table_S10-Unnamed_9
Genes (8): CELF5, TUBA1B, PTPRR, ENC1, PCLO, NRCAM, LMO4, GAP43

Column: 12916_2023_3201_MOESM2_ESM.xlsx-Table_S10-Unnamed_10
Genes (17): TAC1, CCK, TMEM130, PRNP, TUBB2A, GRIK2, FXYD6, PHF20L1, SYNPR, CXCL14, ATP8A2, ROBO2, RAB3C, ROBO1, FSTL5, CNR1, SERINC1

Column: 12916_2023_3201_MOESM2_ESM.xlsx-Table_S10-Unnamed_13
Genes (6): CA10, CHL1, CD81, MARCKS, XYLT1, PDGFRA
